Gene lists read by software from the paper's tables and supplementary files (Rummagene). Names were converted to human gene symbols, whatever the organism studied; row order is not kept.

Genes (124): EIF2AK3 EEF1AKMT3 PPID TFRC HSPA9 DNAJA1 BAG6 TSC2 SNCA DNAJB12 HDAC6 SGTA PPP5C HSPA13 DNAJA3 TELO2 WDR83OS MAPT CDC37 STUB1 KPNB1 DNAJB6 PDXP BCOR CHORDC1 PFDN6 HDAC2 RPAP3 OGDH METTL21C DNAJB14 EIF2AK1 NUP62 HIKESHI RPS3 BAG2 DNAJC9 ERN1 BAK1 BMAL1 HSPA6 DRC9 SACS PDRG1 HSP90AB1 DNAJB7 RUVBL2 TTC4 SDF2 HSF1 ST13 DNAJA2 GMEB1 DNAJC7 DNAJC10 HSPA1A LIMK1 PIH1D2 CSNK2A1 TPR RUVBL1 DNAJC18 FKBP4 BAG3 TFAM HIF1A AHSA1 HDAC8 HSPA5 CCDC47 ATF4 SPAG1 RNF207 SDF2L1 DNAJB11 APAF1 DNAJB1 STAU2 SPN CDKN1B IRAK1 DNAJC8 HTT DNAJC2 PFDN2 METTL21A DNAJB2 UNC45A TOMM34 CAMKMT ETFBKMT FICD OMA1 PSMG1 FKBP5 SGTB DNAJB9 PTGES3 CDK5 STIP1 METTL22 MVD CDK1 DNAJA4 HSPA14 METTL18 FAF1 UXT BAX URI1 HSPA1B SLC12A2 ZFP36 TSC1 NR3C1 USP19 PSMG2 DAXX HSPA8 METTL23 LMAN2 CDC37L1 HSPA1L DNAAF2
Column: media-3.xlsx-GSE66448_heat_shock_output-Symbol

Genes (138): AHR TELO2 HTT DNAJB9 OGDH RPS3 GMEB1 BAG2 SPN CCDC47 TFAM FAF1 HDAC2 ERN1 SSUH2 EEF1AKMT3 LMAN2 DNAJA2 CDKN1B DNAJB1 ZFP36 BAK1 DNAJB11 DNAJC7 CDK1 FGF1 TTC4 GPR37 HSPA9 EIF2AK1 BAX BMAL1 PIH1D2 TSC1 HIF1A PPP5C TSC2 HSF1 HSPA13 FICD DAXX NPAS2 CSNK2A1 PSMG2 IRAK1 WDR83OS USP19 SLC12A2 UXT ETFBKMT MAPT EIF2AK3 DNAJC10 RPAP3 HIKESHI HSPA8 TPR HSPA1L URI1 FKBP6 HDAC6 HSPA5 DNAJB14 METTL21A SGTA DNAJA4 NR3C1 RUVBL2 APAF1 PDRG1 FKBP5 DNAJC2 DNAJA3 CDC37 RUVBL1 CDK5 STIP1 OMA1 HSPA6 SDF2 CYP2E1 CYP1A1 RNF207 HSPB8 HSPA14 PPID METTL18 DNAJC9 BCOR STUB1 FKBP4 DRC9 DNAJC18 MVD SGTB AHSA1 PFDN6 HSP90AB1 ITGB2 CAMKMT CDC37L1 KPNB1 NUP62 PRKN PFDN2 NOD2 DNAJB12 HSPA2 CHORDC1 SDF2L1 PDXP ST13 ATF4 TOMM34 SACS DNAJC8 UNC45A BAG3 STAU2 DNAJB2 DNAAF2 HSPA1A METTL22 METTL21C ADORA1 BAG6 TFRC DNAJA1 LIMK1 DNAJB7 PSMG1 DNAJB6 APOA2 PTGES3 HSPA1B SPAG1 HDAC8 METTL23
Column: media-3.xlsx-GSE164834_heatshock_output-Symbol; media-3.xlsx-GSE164834_heatshock_output-GSE164834_ControlvsHeatshock_top_table_EnsemblGeneID

Genes (138): CDK5 HIF1A ZFP36 DNAJC9 CSNK2A1 RPAP3 BAX ST13 CYP1A1 DNAJC2 FAF1 RUVBL2 URI1 EIF2AK1 NUP62 HSPA1A GBP1 HSF1 DNAJC18 USP19 BAG2 DNAJB9 PIH1D2 HIKESHI STUB1 PPEF2 DRC9 HSP90AB1 BAG6 RNF207 PTGES3 SGTA TSC2 TOMM34 GPR37 IRAK1 GUCY1B1 HSPA1L CDKN1B LIMK1 BAG3 TPR PFDN6 MAPT EEF1AKMT3 DNAJB11 ADORA1 PDXP FKBP4 NPAS2 DNAJC7 DNAJC10 PFDN2 BMAL1 SACS PPP5C UNC45A NR3C1 HDAC8 HSPA8 PSMG1 EIF2AK3 KDR TFRC WDR83OS TTC4 DNAJC8 SLC12A2 TFAM METTL18 TELO2 FGF1 TSC1 HDAC6 STAU2 PSMG2 HSPB8 BCOR KPNB1 CHORDC1 DAXX DNAJB12 METTL21C FKBP5 HSPA14 SPN ITGB2 DNAJB14 DNAAF2 SDF2 SSUH2 PPID METTL21A HSPA9 PDRG1 CDC37L1 SGTB BAK1 AHSA1 DNAJB7 RPS3 STIP1 DNAJB1 HSPA5 SNCA MVD CDK1 OGDH UXT CCDC47 DNAJA1 HTT ATF4 HSPA1B GMEB1 DNAJB6 CAMKMT CDC37 HSPA2 DNAJA2 AHR OMA1 HDAC2 METTL22 DNAJB2 ETFBKMT SPAG1 APAF1 ERN1 METTL23 LMAN2 HSPA13 HSPA6 DNAJA3 CYP2E1 RUVBL1 FICD SDF2L1
Column: media-3.xlsx-GSE73471_heat_shock_output-Symbol

Genes (136): PDXP ATF4 USP19 HSP90AB1 CYP1A1 BCOR NPAS2 AHR CDC37L1 DNAJB7 ETFBKMT HSPA8 PIH1D2 TOMM34 HTT PDRG1 DNAJA3 RNF207 TFRC HIF1A KPNB1 DNAJB14 DNAAF2 PFDN2 METTL23 STIP1 FKBP5 SNCA BAG6 BAG2 SACS TSC1 UNC45A DRC9 DNAJA2 TSC2 SGTA CDK5 RPS3 FKBP6 PACRG CDC37 SDF2 DNAJC8 PSMG1 PPP5C FGF1 HSPA1A APAF1 HSPA14 HSPA13 CSNK2A1 CAMKMT HDAC6 SDF2L1 SPN WDR83OS DNAJB11 DNAJC18 PRKN HSPA1L PFDN6 DNAJB9 LMAN2 PSMG2 ST13 PPID HSPA9 EIF2AK1 IRAK1 BAX RUVBL2 ZFP36 ITGB2 FAF1 DAXX DNAJA4 BMAL1 SPAG1 EEF1AKMT3 CCDC47 DNAJB12 DNAJC7 ITGAM HSPA6 METTL21C TELO2 SLC12A2 DNAJB6 METTL21A RPAP3 TFAM ERN1 DNAJC10 RUVBL1 DNAJC9 TTC4 CHORDC1 NR3C1 TPR METTL18 FICD SSUH2 MAPT BAK1 HDAC8 METTL22 BAG3 HSPA1B PGLYRP1 MVD UXT AHSA1 HSPA5 DNAJA1 HSF1 GMEB1 SGTB CDK1 HIKESHI NUP62 EIF2AK3 DNAJB1 CYP2E1 CDKN1B STUB1 OMA1 URI1 FKBP4 PTGES3 DNAJC2 OGDH HDAC2 LIMK1 STAU2 DNAJB2
Column: media-3.xlsx-GSE123980_heat_shock_output-Symbol; media-3.xlsx-GSE123980_heat_shock_output-GSE123980_ControlvsHS_top_table_EnsemblGeneID

Genes (133): RPS3 HIF1A LIMK1 HIKESHI BMAL1 ATF4 OGDH LMAN2 STIP1 HDAC6 HTT IRAK1 PTGES3 NOD2 CDK1 EIF2AK3 TSC2 OMA1 DNAJC2 NR3C1 TOMM34 ITGAM EEF1AKMT3 HDAC8 FKBP5 MVD DNAJC8 SDF2 WDR83OS FICD DNAJB6 BAX STUB1 APAF1 FKBP4 PPP5C METTL18 SPAG1 ZFP36 HDAC2 ERN1 DNAJB14 TFRC KPNB1 BAG6 CCDC47 CSNK2A1 DNAJA4 SPN PPID TTC4 BAG2 BAK1 PDXP PIH1D2 HSPA13 ST13 METTL21A FKBP6 DRC9 RUVBL1 TELO2 HSPA1A USP19 HSPA1B EIF2AK1 GPR37 HSPA2 PGLYRP1 PSMG1 TPR DNAJC9 HSPA9 AHSA1 DNAJB12 SLC12A2 RUVBL2 CDC37 UNC45A AHR STAU2 DNAJB9 DNAJB7 DNAJB11 METTL21C HSF1 DNAJA2 METTL22 HSPA8 BAG3 HSPA5 DAXX NUP62 CDK5 HSPA1L FAF1 DNAJC7 DNAJB1 MAPT TFAM SACS SGTB RPAP3 SSUH2 HSP90AB1 CDKN1B CAMKMT SGTA TSC1 METTL23 DNAJB2 GUCY1B1 BCOR URI1 RNF207 DNAAF2 PFDN2 PDRG1 CHORDC1 GMEB1 DNAJC10 PSMG2 UXT DNAJC18 DNAJA3 ETFBKMT GBP1 DNAJA1 PFDN6 HSPA6 SDF2L1 CDC37L1 HSPA14
Column: media-3.xlsx-GSE124510heat_shock_output-Symbol; media-3.xlsx-GSE124510heat_shock_output-GSE124510_HeatshockvsControl_top_table_EnsemblGeneID

Genes (131): HSPA8 GUCY1B1 AHSA1 PDRG1 OGDH GBP1 HTT SLC12A2 DNAJA4 DNAJC9 PIH1D2 SGTB EIF2AK3 KPNB1 HDAC8 WDR83OS METTL21C BAG2 HSPA2 UNC45A METTL18 BCOR DNAJB12 NUP62 STIP1 SGTA TFAM APAF1 CDC37 FKBP4 FICD PPP5C SNCA AHR NPAS2 TTC4 STUB1 PFDN6 HSPB8 CDC37L1 STAU2 ERN1 DRC9 DNAJB7 UXT SDF2 HSP90AB1 RUVBL1 DNAAF2 METTL22 CAMKMT BAG6 DNAJB14 USP19 OMA1 LIMK1 MVD BMAL1 HDAC6 NR3C1 BAX HSPA1A HSF1 TOMM34 DNAJC10 GMEB1 SPAG1 DNAJB6 EEF1AKMT3 DNAJA3 TSC2 DNAJB1 DNAJA2 GPR37 HIF1A SDF2L1 PSMG2 HDAC2 CCDC47 BAK1 TELO2 DNAJC2 BAG3 RPS3 PPID DNAJC8 RUVBL2 TFRC HSPA14 CSNK2A1 DNAJC18 DNAJB2 ZFP36 HSPA5 FKBP5 ADORA1 PTGES3 HSPA1L ATF4 HSPA6 ST13 METTL23 HSPA9 DNAJB9 CDKN1B HIKESHI CDK1 DNAJC7 ETFBKMT IRAK1 CDK5 RNF207 PDXP CHORDC1 SACS DNAJA1 FGF1 METTL21A PFDN2 FAF1 DAXX HSPA13 URI1 RPAP3 TSC1 DNAJB11 HSPA1B PSMG1 TPR LMAN2 EIF2AK1
Column: media-3.xlsx-GSE124609_heat_shock_output-Symbol

Genes (144): HSF1 GBP1 METTL22 PFDN6 HSPA5 CDC37 DNAJA4 HSPA1L PPID WDR83OS CYP2E1 RNF207 HIKESHI METTL21C SACS SSUH2 METTL21A NR3C1 BAX HSPA6 DAXX UNC45A PDRG1 UXT DNAJB12 BAG2 PRKN MAPT SGTA PFDN2 LMAN2 RUVBL1 METTL18 PPP5C DNAJC9 CCDC47 DNAJA1 EEF1AKMT3 DNAJB9 AHSA1 BAG6 USP19 PGLYRP1 TSC2 TELO2 EIF2AK1 KPNB1 HSPA2 CDC37L1 PPEF2 HSPA14 ITGAM DNAJB2 DNAJA2 RPS3 STUB1 SNCA ATF4 ZFP36 DNAJC18 LIMK1 HSPA8 PSMG1 SPAG1 URI1 SGTB FKBP4 HSP90AB1 GPR37 CDKN1B SDF2L1 GMEB1 RUVBL2 FAF1 NPAS2 TFAM OMA1 CAMKMT METTL23 DNAAF2 HSPA1A HSPB8 DNAJC7 SLC12A2 HSPA1B TPR DNAJB14 CDK1 PSMG2 HSPA13 ETFBKMT DNAJB11 HDAC8 NUP62 NOD2 TTC4 ST13 TSC1 FGF1 HSPA9 BAG3 HDAC2 FICD PACRG GUCY1B1 DNAJB6 BMAL1 TFRC PDXP FKBP6 ERN1 DRC9 PIH1D2 AHR TOMM34 EIF2AK3 MVD KDR DNAJC2 CDK5 BCOR HTT PTGES3 APAF1 CSNK2A1 SDF2 HIF1A DNAJB7 DNAJA3 CHORDC1 ADORA1 APOA1 STAU2 STIP1 DNAJC8 OGDH HDAC6 SPN RPAP3 DNAJC10 DNAJB1 BAK1 FKBP5 IRAK1
Column: media-3.xlsx-GSE132447_heat_shock_output-Symbol; media-3.xlsx-GSE132447_heat_shock_output-GSE132447_ControlvsHeatshock_top_table_EnsemblGeneID

Genes (134): HSPA14 BAG3 ST13 CAMKMT PSMG1 HSF1 HSPA5 METTL21A DRC9 DNAJA4 UNC45A PPP5C TPR FAF1 ATF4 NOD2 TTC4 LMAN2 BMAL1 DNAJB14 ITGB2 RPAP3 STAU2 SDF2L1 OGDH CDKN1B CDC37 GBP1 CYP1A1 SSUH2 TSC2 GMEB1 TELO2 RPS3 EEF1AKMT3 FKBP5 WDR83OS DNAJB11 HDAC8 URI1 SDF2 HSPA9 TFRC HIF1A MVD EIF2AK1 HDAC2 SGTB DNAJC2 HTT PFDN6 BAK1 NUP62 SGTA DNAJB9 DNAAF2 DNAJB12 CSNK2A1 METTL18 NR3C1 SPAG1 DNAJA1 BAG2 FICD RNF207 RUVBL1 HSPA1L GPR37 KPNB1 DNAJA3 NPAS2 HSPB8 HIKESHI DNAJC18 TFAM PDRG1 UXT ETFBKMT MAPT HSPA1B CDK1 BAX DNAJC10 DNAJB7 APAF1 OMA1 PSMG2 STIP1 PFDN2 METTL23 HSP90AB1 TOMM34 DNAJB1 DNAJB2 AHSA1 FKBP4 HSPA2 GUCY1B1 PTGES3 TSC1 CCDC47 CDK5 DNAJC8 EIF2AK3 DAXX PIH1D2 PDXP DNAJC7 BCOR STUB1 RUVBL2 HDAC6 SLC12A2 IRAK1 ITGAM USP19 HSPA13 BAG6 CHORDC1 DNAJB6 ERN1 HSPA8 SACS ZFP36 METTL22 HSPA6 PPID HSPA1A DNAJA2 ADORA1 DNAJC9 AHR LIMK1 CDC37L1
Column: media-3.xlsx-GSE159802_heat_shock_output-Symbol; media-3.xlsx-GSE159802_heat_shock_output-GSE159802_ControlvsHeatShock_top_table_EnsemblGeneID

Genes (136): BAK1 GPR37 TPR SPAG1 BAX PTGES3 HSPB8 PDXP RPAP3 METTL23 TOMM34 FKBP4 DNAJB9 STAU2 SDF2 MVD NR3C1 NUP62 TSC2 SGTB DNAJC2 HSP90AB1 DNAJB7 TELO2 HDAC6 SGTA HSPA9 HSPA2 OMA1 DNAAF2 KDR DNAJC9 CSNK2A1 CAMKMT PIH1D2 FGF1 DNAJA4 PPP5C TTC4 ATF4 ETFBKMT DNAJA3 HSPA6 DRC9 FICD NOD2 GMEB1 DAXX HSPA1L CDK1 DNAJB1 METTL21C METTL21A UXT ADORA1 RUVBL2 BCOR STUB1 UNC45A PDRG1 DNAJB11 PFDN6 LIMK1 PSMG2 NPAS2 HSPA8 BAG6 BAG3 HSF1 HTT BAG2 CHORDC1 DNAJB6 LMAN2 ITGAM HSPA1A METTL18 PPID PGLYRP1 EEF1AKMT3 RPS3 PSMG1 URI1 SDF2L1 TSC1 MAPT RNF207 EIF2AK1 CCDC47 DNAJC10 CYP1A1 CDKN1B HSPA5 RUVBL1 DNAJC8 CDK5 ZFP36 DNAJB2 SSUH2 CDC37L1 KPNB1 PFDN2 ST13 SACS WDR83OS DNAJC7 AHR BMAL1 EIF2AK3 ERN1 STIP1 FKBP5 USP19 DNAJA2 HDAC8 TFAM DNAJB12 TFRC DNAJC18 HIKESHI AHSA1 DNAJB14 HIF1A HSPA14 DNAJA1 CDC37 APAF1 HDAC2 METTL22 SNCA HSPA1B FAF1 SLC12A2 IRAK1 OGDH HSPA13
Column: media-3.xlsx-GSE182960heat_shock_output-Symbol; media-3.xlsx-GSE182960heat_shock_output-GSE182960_HeatshockvsControl_top_table_EnsemblGeneID

Paper: PMC10849496
